Source: Rummagene, which extracts columns of genes from supplementary tables. Genes are given as human symbols even where the study used another organism, and not in the table's order.

Genes (14): AKT1 CTSA DNAJB1 EEF1A1 GFAP HSP90AA1 HSPA8 NFATC1 NFE2L2 PHLPP1 RAB11A RAC1 RARA RICTOR
Column: pbio.3000301.s014.xlsx-Sheet1-Unnamed_2
Caption: **S4 Table**  Evolutionary conservation of CMA components (effectors and modulators of CMA activity).CMA, chaperone-mediated autophagy.(XLSX)  Click here for additional data file

Paper: PMC6561683
